Paper: PMC10703088
Gene lists read by software from the paper's tables and supplementary files (Rummagene). Names were converted to human gene symbols, whatever the organism studied; row order is not kept.

Column: peerj-cs-09-1686-s013.docx-0-Win-loss; peerj-cs-09-1686-s013.docx-0-Keener
Caption: **Tables S5**  Top-ranking genes identifies by different methods (up-regulation)  Click here for additional data file
Genes (10): AEBP1, CA3, DIO2, FAP, FMOD, MXRA5, SFRP4, SLITRK4, SMOC2, THBS4

Column: peerj-cs-09-1686-s013.docx-0-Massey
Caption: **Tables S5**  Top-ranking genes identifies by different methods (up-regulation)  Click here for additional data file
Genes (10): AEBP1, CA3, DIO2, FMOD, MXRA5, SFRP4, SLITRK4, SMOC2, ST8SIA2, THBS4

Column: peerj-cs-09-1686-s013.docx-0-Elo
Caption: **Tables S5**  Top-ranking genes identifies by different methods (up-regulation)  Click here for additional data file
Genes (7): CA3, CAPN6, CENPA, P3H2, PENK, SFRP4, SLITRK4

Column: peerj-cs-09-1686-s013.docx-0-Markov
Caption: **Tables S5**  Top-ranking genes identifies by different methods (up-regulation)  Click here for additional data file
Genes (10): ARVCF, BCAM, COPS7B, CTNS, EPS8L1, KLHL34, MAP4, MDM4, SLC9D1, XAF1

Column: peerj-cs-09-1686-s013.docx-0-PageRank
Caption: **Tables S5**  Top-ranking genes identifies by different methods (up-regulation)  Click here for additional data file
Genes (10): CA3, DIO2, FMOD, FNDC1, FRZB, MXRA5, SFRP4, SLITRK4, SMOC2, THBS4

Column: peerj-cs-09-1686-s013.docx-0-BiPageRank
Caption: **Tables S5**  Top-ranking genes identifies by different methods (up-regulation)  Click here for additional data file
Genes (10): CA3, DIO2, FMOD, FRZB, MXRA5, PENK, SFRP4, SLITRK4, SMOC2, THBS4

Column: peerj-cs-09-1686-s014.docx-0-Win-loss
Caption: Tables S5 and **S6**  Top-ranking genes identifies by different methods (down-regulation)  Click here for additional data file
Genes (10): AZGP1, CCL2, CD163, CORIN, FCN3, FKBP5, HOPX, LSAMP, RARRES1, SMTNL2

Column: peerj-cs-09-1686-s014.docx-0-Massey
Caption: Tables S5 and **S6**  Top-ranking genes identifies by different methods (down-regulation)  Click here for additional data file
Genes (10): AZGP1, C3, CCL2, CD163, CORIN, FCN3, HOPX, LSAMP, MYH6, SMTNL2

Column: peerj-cs-09-1686-s014.docx-0-Keener
Caption: Tables S5 and **S6**  Top-ranking genes identifies by different methods (down-regulation)  Click here for additional data file
Genes (10): CD163, CORIN, FCN3, FKBP5, HOPX, LSAMP, MYH6, RARRES1, SMTNL2, TMT1B

Column: peerj-cs-09-1686-s014.docx-0-Elo
Caption: Tables S5 and **S6**  Top-ranking genes identifies by different methods (down-regulation)  Click here for additional data file
Genes (7): CD209, CSRNP1, FCN3, HOPX, SERPINA3, TMT1B, TUBA3E

Column: peerj-cs-09-1686-s014.docx-0-Markov
Caption: Tables S5 and **S6**  Top-ranking genes identifies by different methods (down-regulation)  Click here for additional data file
Genes (10): ACSS2, COPS6, DGAT1, EVI5L, FLOT2, MTFMT, PDHA1, SLC25A42, SMYD3, TMEM203

Column: peerj-cs-09-1686-s014.docx-0-PageRank; peerj-cs-09-1686-s014.docx-0-BiPageRank
Caption: Tables S5 and **S6**  Top-ranking genes identifies by different methods (down-regulation)  Click here for additional data file
Genes (10): CCL2, CD163, CORIN, FCN3, HOPX, MYH6, RARRES1, SERPINA3, SMTNL2, TUBA3E

Column: peerj-cs-09-1686-s012.docx-0-Genes
Caption: method method stands out as the best approach for intersection strategy. Tables S3 and **S4**  The logFC of top 10 genes identified by using PageRank method with intersection strategy in down-regulated case  Click here for additional data file
Genes (10): C3, EIF4EBP1, HOPX, IL18R1, LDHA, LRRN3, MYH6, NAMPT, S1PR3, SLC2A1

Column: peerj-cs-09-1686-s011.docx-0-Genes
Caption: The PageRank method method stands out as the best approach for intersection strategy. **Tables S3**  The logFC of top 10 genes identified by using PageRank method with intersection strategy in up-regulated case  Click here for additional data file
Genes (10): COL16A1, EDNRA, FNDC1, ISLR, KLHL34, MAP4, MBP, NTNG2, PIK3IP1, PROS1
